Source: Rummagene, which extracts columns of genes from supplementary tables. Genes are given as human symbols even where the study used another organism, and not in the table's order.

Genes (7): MUL1, TRAF6, TRAF4, SIAH1, RNF34, USP30, NEDD4
Column: fimmu-16-1533007.nxml-Table_1-Ub_DUB

Paper: PMC11933043
